Source: Rummagene, which extracts columns of genes from supplementary tables. Genes are given as human symbols even where the study used another organism, and not in the table's order.

Genes (357): ABCA8 ABCB8 ABITRAM ABRACL ACE ACKR1 ADAMTS3 ADCK1 ADCY4 ADGB ADGRF4 ADGRG1 ADGRG4 ADGRG7 ADRA2A AIFM2 ALDOA ALDOC ALOX5 ANKRD37 ANKRD53 ANXA8 APLNR APOD ARFGEF3 ARHGAP20 ARMCX2 ASPA ATF3 ATP10B ATP6V1B1 ATP6V1E2 AWAT2 BAMBI BMP6 CA12 CA9 CALB2 CAMTA1 CARMIL2 CAV2 CCBE1 CCDC141 CCDC146 CCDC69 CCDC85A CCL11 CCL2 CCL7 CCN4 CCR7 CCSER1 CD226 CD27 CD34 CD46 CD8B CDC20B CDH20 CDH23 CDH5 CELF6 CELSR2 CFAP100 CFAP57 CFAP92 CHAC1 CHRNA9 CHST10 CILP CIMAP3 CLPSL2 CMTM8 CNTN2 COL11A1 COL14A1 COL28A1 CP CPN1 CPNE6 CSPG5 CTH CXCL10 CXCL13 CYFIP2 DAW1 DHCR24 DHRS7C DIRAS3 DKK1 DMBX1 DMC1 DNAH2 DRC2 DRD1 DSG3 EDAR EFCC1 EFNA3 EGFL8 EGLN3 ENDOU ENO1 ENO2 ENTREP2 EPHB2 ERC2 ERO1A ESRRG FABP5 FAM131B FAM162A FAM227B FAM81A FBN2 FDPS FGF11 FGL2 FGR FKBP1B FLVCR2 FRMPD3 GADD45G GAPDH GATM GDPD2 GFRA3 GOLGA7B GP9 GPAT2 GPD1L GPI GPR155 GPR158 GPR84 GPRC5D GPRIN3 HAAO HDC HES2 HINT2 HMGCS1 HPGD HS6ST2 HSF5 HTR6 HTR7 HUNK IFIT2 IGDCC3 IGSF9 IKZF2 IL1RAPL2 IL1RN INPP5J INSRR INSYN2B IRX6 ISOC1 JAM2 KCNH6 KCNIP2 KCNIP3 KCNJ2 KCNJ3 KCNJ8 KCNJ9 KDSR KERA KIF21A KLF8 KNCN KRT16 LARGE1 LEP LEPR LMO2 LOX LPL LRGUK LRRC23 LRRC30 LRRC36 LRRC55 LSMEM2 LSS LYRM2 LZTS1 MAGIX MBNL3 MC5R MCM2 ME3 METTL24 MFAP3L MINPP1 MMP13 MOG MPP7 MROH2B MROH7 MST1 MST1R MUC19 MYH1 MYH3 MYH4 MYO1G NACAD NDP NDRG1 NDRG2 NEFM NELL2 NEUROG3 NLGN3 NME1 NOS2 NR4A3 NRG2 NRIP2 NRSN1 NT5DC4 NTN1 NTNG1 NUGGC NXPH3 OPALIN P4HA1 PACRG PAX5 PDE2A PER3 PGAP1 PGF PGK1 PHF24 PIANP PIK3AP1 PIPOX PKLR PLA2G2F PLA2G6 PLAAT1 PLCXD2 PLEKHA6 PNOC POU2AF3 PPFIA4 PPM1J PRDM1 PROM2 PRPH PRTFDC1 PSMB8 PSMB9 PTPRB PUDP RAB39A RAB3B RAPGEFL1 RASGRP4 REM1 RGS17 RGS4 RHO RNASE13 RNF180 RPH3AL RPS6KA1 RRAD RRAGD RRP12 RTN4RL2 RYR1 RYR2 SARM1 SC5D SCNN1A SEMA4A SERPINB8 SEZ6L2 SIRPB2 SLC15A1 SLC22A7 SLC25A35 SLC26A7 SLC35F1 SLC38A4 SLC39A11 SLC43A2 SLC7A11 SLC7A3 SLCO2B1 SLCO4C1 SLIT1 SLIT3 SMPDL3B SNCB SPATA31F3 SPINK5 SQLE STAC2 STUM SUN5 SUSD4 SV2A SYT1 SYTL1 TAGLN TAP1 TBX20 TBX4 TENT5C TFEC TFR2 TGM1 TGM3 TIGAR TIMP4 TIPE2 TLCD2 TLL2 TMEM100 TMEM178A TMEM200A TMEM89 TMPRSS11F TNFAIP3 TNFRSF21 TNIK TNMD TNNC1 TNNT2 TNS4 TNXB TOGARAM2 TRAIP TRO TRPA1 TSPYL2 TTC21A TTC8 UBE2T VCAM1 VEGFA VNN1 WDR31 WDR87 WNK2 WNK4 XK XKR6 XPNPEP2 YPEL4 ZAN ZNF704
Column: 13287_2023_3283_MOESM2_ESM.xls-Sheet1-Supplementary_Table_2_The_differentially_expressed_mRAN_of_PDLSCs_regulated_in_DPSCs
Caption: Using P < 0.05 and fold change > **2**  Additional file 2: Differentially expressed mRNAs in DPSCs regulated by PDLSCs

Paper: PMC10029302
